Paper: PMC8014091
Gene lists read by software from the paper's tables and supplementary files (Rummagene). Names were converted to human gene symbols, whatever the organism studied; row order is not kept.

Column: Table_1.xlsx-Table_S5-Unnamed_4; Table_1.xlsx-Table_S6-Unnamed_4; Table_1.xlsx-Table_S9-Table_S9_Normalized_protein_quantification; Table_1.xlsx-Table_S10-Table_S10_Normalized_protein_quantification_impiuted_missing_values_marked_in_blue_log2-transformed_and_regressed_for_age_sex_and_PMI; Table_1.xlsx-Table_S11-Table_S11_Protein_differential_abundance_analysis_t-test; and 2 more
Caption: and tau insoluble fraction abundances across all 44 individual cases (Supplementary Figures 5A,B and **Supplementary Table 15**)  Correlation of all insoluble RNA-binding proteins quantified to Aβ(1–42) and tau  Click here for additional data file
Genes (385): AARS1, ABCF1, ACIN1, ACOT9, ADAR, ADARB1, AGFG1, AKAP1, AKAP8, AKAP8L, APEX1, APP, ARGLU1, ARHGEF2, ARL6IP4, ATXN2, BCLAF1, BUB3, C1QBP, CAPRIN1, CARS1, CCAR2, CDC42BPA, CDC5L, CELF1, CELF2, CELF4, CEP170, CHERP, CIRBP, CKMT1A, CLASP2, COPA, CPSF6, CPSF7, CSDE1, CSNK2A1, CSNK2A2, CSNK2B, DAP3, DAZAP1, DBT, DDB1, DDX1, DDX17, DDX19B, DDX20, DDX23, DDX25, DDX3X, DDX5, DDX6, DECR1, DHX15, DHX29, DHX30, DHX36, DHX38, DHX9, DKC1, DNAJA1, DNAJA2, DNAJA3, DNAJB6, DNAJC8, DRG1, EEFSEC, EFTUD2, EIF2A, EIF2AK2, EIF2B4, EIF2S1, EIF2S3, EIF4A1, EIF4A3, EIF4E, EIF4E2, EIF4G1, EIF4G3, EIF4H, EIF5A, EIF5B, EIF6, ELAVL1, ELAVL2, EPM2A, ERAL1, ERCC2, EWSR1, FAM120A, FARS2, FASTKD2, FBL, FMR1, FUBP3, FUS, FXR1, FXR2, G3BP1, G3BP2, GADD45GIP1, GEMIN5, GPATCH8, GRSF1, GTPBP1, GTPBP10, HDLBP, HNRNPA0, HNRNPA1, HNRNPA2B1, HNRNPA3, HNRNPAB, HNRNPC, HNRNPD, HNRNPDL, HNRNPF, HNRNPH1, HNRNPH2, HNRNPH3, HNRNPK, HNRNPL, HNRNPLL, HNRNPM, HNRNPR, HNRNPU, HNRNPUL1, HNRNPUL2, HSP90B1, HTATSF1, ILF2, ILF3, IQGAP1, KGD4, KHDRBS1, KHSRP, KIF2A, LARP1, LRRFIP1, LSG1, LSM12, LSM14B, LTN1, LUC7L, LUC7L3, MAGOH, MAP7D1, MAPT, MATR3, MBNL1, MKRN2, MNAT1, MRPL1, MRPL10, MRPL13, MRPL15, MRPL17, MRPL18, MRPL19, MRPL2, MRPL20, MRPL21, MRPL23, MRPL24, MRPL28, MRPL38, MRPL39, MRPL4, MRPL41, MRPL44, MRPL45, MRPL46, MRPL49, MRPL50, MRPS10, MRPS11, MRPS18B, MRPS22, MRPS25, MRPS27, MRPS28, MRPS30, MRPS35, MSH6, MSI2, MYBBP1A, MYEF2, NAP1L1, NCBP1, NFX1, NKAP, NONO, NOP56, NOP58, NOVA1, NPM1, NRBP2, NSUN2, NUCLEOLIN, NUDT21, NUP43, NUP88, NUP93, OAT, OLA1, PABPC1, PABPC4, PABPN1, PCBP1, PCBP2, PGAM5, PIP5K1A, PKP2, PLRG1, PNN, POLR2B, POLR2C, POLR2E, POLR2I, POLRMT, PPIG, PPIH, PPP1CC, PPP1R8, PRKRA, PRP4K, PRPF19, PRPF31, PRPF38B, PRPF4, PRPF40A, PRPF6, PRPF8, PRPS1, PSIP1, PSMA1, PTBP1, PTCD3, PTGES3, PTRH2, PUF60, PUM1, PURA, PURB, QKI, RAE1, RALY, RANBP2, RBBP6, RBFOX2, RBM10, RBM14, RBM15, RBM25, RBM26, RBM3, RBM39, RBM4, RBM5, RBM8A, RBMX, RBMXL1, RNPS1, RO60, RPL10, RPL10A, RPL11, RPL12, RPL13, RPL15, RPL18, RPL18A, RPL19, RPL22, RPL23, RPL27, RPL27A, RPL28, RPL29, RPL3, RPL34, RPL4, RPL6, RPL8, RPL9, RPLP0, RPS10, RPS12, RPS15A, RPS16, RPS2, RPS23, RPS24, RPS27, RPS6, RPS7, RPS8, RPSA, RSRC2, RTCA, RTCB, SAFB, SAMD4B, SAP18, SART1, SEH1L, SF1, SF3B1, SF3B3, SF3B4, SFPQ, SMG6, SND1, SNRNP200, SNRNP40, SNRNP70, SNRPA, SNRPD1, SNRPD2, SNRPD3, SNRPE, SNRPG, SNRPN, SON, SPTBN2, SREK1, SRP14, SRP68, SRP9, SRPK2, SRRM1, SRRM2, SRRT, SRSF1, SRSF10, SRSF11, SRSF2, SRSF3, SRSF4, SRSF5, SRSF6, SRSF7, SSB, STAU1, STAU2, STRAP, SUCLG1, SUPV3L1, SYNCRIP, TAF15, TARDBP, TARS2, TBL2, TECR, THOC2, THOC6, THRAP3, TIAL1, TRA2A, TRA2B, TRIM25, TRMT10C, TSLIG3A, TUBAL3, TUBB2B, TUBB3, U2AF1, U2AF2, U2SURP, UPF1, UPF2, USP10, USP9X, VPS4A, WDR11, WDR82, XPOT, YARS2, YTHDC2, YTHDF1, YTHDF2, ZC3H14, ZC3HAV1, ZFR, ZNF326, ZNF638

Column: Table_1.xlsx-Table_S15-Table_S15_Correlation_of_all_insoluble_RNA-binding_proteins_quantified_to_Aβ_1-42_and_tau
Genes (383): AARS1, ABCF1, ACIN1, ACOT9, ADAR, ADARB1, AGFG1, AKAP1, AKAP8, AKAP8L, APEX1, ARGLU1, ARHGEF2, ARL6IP4, ATXN2, BCLAF1, BUB3, C1QBP, CAPRIN1, CARS1, CCAR2, CDC42BPA, CDC5L, CELF1, CELF2, CELF4, CEP170, CHERP, CIRBP, CKMT1A, CLASP2, COPA, CPSF6, CPSF7, CSDE1, CSNK2A1, CSNK2A2, CSNK2B, DAP3, DAZAP1, DBT, DDB1, DDX1, DDX17, DDX19B, DDX20, DDX23, DDX25, DDX3X, DDX5, DDX6, DECR1, DHX15, DHX29, DHX30, DHX36, DHX38, DHX9, DKC1, DNAJA1, DNAJA2, DNAJA3, DNAJB6, DNAJC8, DRG1, EEFSEC, EFTUD2, EIF2A, EIF2AK2, EIF2B4, EIF2S1, EIF2S3, EIF4A1, EIF4A3, EIF4E, EIF4E2, EIF4G1, EIF4G3, EIF4H, EIF5A, EIF5B, EIF6, ELAVL1, ELAVL2, EPM2A, ERAL1, ERCC2, EWSR1, FAM120A, FARS2, FASTKD2, FBL, FMR1, FUBP3, FUS, FXR1, FXR2, G3BP1, G3BP2, GADD45GIP1, GEMIN5, GPATCH8, GRSF1, GTPBP1, GTPBP10, HDLBP, HNRNPA0, HNRNPA1, HNRNPA2B1, HNRNPA3, HNRNPAB, HNRNPC, HNRNPD, HNRNPDL, HNRNPF, HNRNPH1, HNRNPH2, HNRNPH3, HNRNPK, HNRNPL, HNRNPLL, HNRNPM, HNRNPR, HNRNPU, HNRNPUL1, HNRNPUL2, HSP90B1, HTATSF1, ILF2, ILF3, IQGAP1, KGD4, KHDRBS1, KHSRP, KIF2A, LARP1, LRRFIP1, LSG1, LSM12, LSM14B, LTN1, LUC7L, LUC7L3, MAGOH, MAP7D1, MATR3, MBNL1, MKRN2, MNAT1, MRPL1, MRPL10, MRPL13, MRPL15, MRPL17, MRPL18, MRPL19, MRPL2, MRPL20, MRPL21, MRPL23, MRPL24, MRPL28, MRPL38, MRPL39, MRPL4, MRPL41, MRPL44, MRPL45, MRPL46, MRPL49, MRPL50, MRPS10, MRPS11, MRPS18B, MRPS22, MRPS25, MRPS27, MRPS28, MRPS30, MRPS35, MSH6, MSI2, MYBBP1A, MYEF2, NAP1L1, NCBP1, NFX1, NKAP, NONO, NOP56, NOP58, NOVA1, NPM1, NRBP2, NSUN2, NUCLEOLIN, NUDT21, NUP43, NUP88, NUP93, OAT, OLA1, PABPC1, PABPC4, PABPN1, PCBP1, PCBP2, PGAM5, PIP5K1A, PKP2, PLRG1, PNN, POLR2B, POLR2C, POLR2E, POLR2I, POLRMT, PPIG, PPIH, PPP1CC, PPP1R8, PRKRA, PRP4K, PRPF19, PRPF31, PRPF38B, PRPF4, PRPF40A, PRPF6, PRPF8, PRPS1, PSIP1, PSMA1, PTBP1, PTCD3, PTGES3, PTRH2, PUF60, PUM1, PURA, PURB, QKI, RAE1, RALY, RANBP2, RBBP6, RBFOX2, RBM10, RBM14, RBM15, RBM25, RBM26, RBM3, RBM39, RBM4, RBM5, RBM8A, RBMX, RBMXL1, RNPS1, RO60, RPL10, RPL10A, RPL11, RPL12, RPL13, RPL15, RPL18, RPL18A, RPL19, RPL22, RPL23, RPL27, RPL27A, RPL28, RPL29, RPL3, RPL34, RPL4, RPL6, RPL8, RPL9, RPLP0, RPS10, RPS12, RPS15A, RPS16, RPS2, RPS23, RPS24, RPS27, RPS6, RPS7, RPS8, RPSA, RSRC2, RTCA, RTCB, SAFB, SAMD4B, SAP18, SART1, SEH1L, SF1, SF3B1, SF3B3, SF3B4, SFPQ, SMG6, SND1, SNRNP200, SNRNP40, SNRNP70, SNRPA, SNRPD1, SNRPD2, SNRPD3, SNRPE, SNRPG, SNRPN, SON, SPTBN2, SREK1, SRP14, SRP68, SRP9, SRPK2, SRRM1, SRRM2, SRRT, SRSF1, SRSF10, SRSF11, SRSF2, SRSF3, SRSF4, SRSF5, SRSF6, SRSF7, SSB, STAU1, STAU2, STRAP, SUCLG1, SUPV3L1, SYNCRIP, TAF15, TARDBP, TARS2, TBL2, TECR, THOC2, THOC6, THRAP3, TIAL1, TRA2A, TRA2B, TRIM25, TRMT10C, TSLIG3A, TUBAL3, TUBB2B, TUBB3, U2AF1, U2AF2, U2SURP, UPF1, UPF2, USP10, USP9X, VPS4A, WDR11, WDR82, XPOT, YARS2, YTHDC2, YTHDF1, YTHDF2, ZC3H14, ZC3HAV1, ZFR, ZNF326, ZNF638
